Source: Rummagene, which extracts columns of genes from supplementary tables. Genes are given as human symbols even where the study used another organism, and not in the table's order.

Genes (54): ACAP2, ACTN1, ADCY7, ADRM1, ALDH9A1, ANKRD44, ARAF, COX11, CSRP1, CTSH, DENND3, DLAT, DNM1L, DNMBP, DYNC1H1, EIF2B4, EML4, EPHX2, HIVEP2, INPP4A, IRAG2, ITK, KMO, LIMS1, MACROH2A1, MYBBP1A, NEU1, NFAM1, NSF, NUDCD1, PAPSS1, PAPSS2, PHF5A, PMS2, PREX1, PSMD9, PSTPIP2, RABEP2, RASAL3, RNF130, RNF213, RPP40, RRBP1, SEMA4A, SLMAP, STAT2, TOP2B, TPP2, TRIM21, TSSC4, VPS35, WDR33, WDR6, XPC
Column: EMS178742-supplement-Proteomics_Table_1.pdf-92-PRMT9

Genes (52): ABCE1, AHCYL1, ANAPC7, APAF1, BAZ1B, CCDC25, CHLSN, CLTC, COIL, CUL3, CXXC1, DCTPP1, DDB2, DDX5, DDX56, DNAJC13, DNAJC30, EP400, ERCC5, EXOSC3, EXOSC4, FBXO30, GART, GATAD2B, GLS, HADHB, HERC1, INTS3, KDM3B, MACF1, MTMR6, MTREX, NADSYN1, NBAS, NXF1, PLEC, POLA1, PSMD11, RAB34, RBM28, SBF2, SLC38A7, SNRNP200, SNX6, SRRT, STK26, STK39, TCEA1, TCEA2, VAV1, VAV3, ZBTB40
Column: EMS178742-supplement-Proteomics_Table_1.pdf-94-HAT1

Genes (54): ADK, ANAPC1, ARHGAP27, ATG2B, BAG1, CBR1, CCT3, CUL5, DARS2, DYNC1H1, EIF1, EIF4G1, GNB1, GOLGB1, GRAP, GSTO1, GTF2F2, GTF3C1, HSP90AB1, IPO9, LIMK1, LRRK2, MAD1L1, MCM7, METAP1, MTMR1, NCAPD3, NIT2, NUP205, ORC3, OSBPL5, OSBPL8, PLEC, PRG2, PRPF4, PUS7, RBBP9, RPL18A, RPL37, RPS2, RPS26, SBDS, SGTA, SHMT2, SMAP2, STIP1, SYNE2, TBC1D13, TBCD, URB1, XAB2, ZAP70, ZC3HAV1, ZMYND8
Column: EMS178742-supplement-Proteomics_Table_1.pdf-95-G6PD

Genes (54): AGO3, ANXA1, ANXA4, ARFRP1, DDX17, DDX5, DYNC1H1, EPRS1, FGD4, FMNL1, GCC2, GMPPB, GNB1L, HGS, HPS3, HSPA1B, IARS2, INTS1, IPO5, ITCH, KBTBD8, KDM1A, KHSRP, MACROH2A1, MAVS, MED15, MPP7, MSTO1, MTAP, PACS2, PDCD11, PHF3, PMS1, PSMC6, PSTPIP1, RAP1A, RNH1, SEC24C, SIRT6, SMARCB1, SMARCC1, SMARCC2, STING1, SUCLG2, TMT1A, TRAPPC8, TRIM14, TRIM24, USP9X, USP9Y, VDR, VPS13C, WDR4, WWP2
Column: EMS178742-supplement-Proteomics_Table_1.pdf-96-AP1M2

Genes (51): AP4M1, APPL1, ARHGAP10, ARHGEF6, ARHGEF7, ASCC3, BECN1, BRCC3, C2CD5, CHML, CKAP5, CLTC, CMIP, DCTN1, DHX37, DIS3, DNMT1, DR1, DYNC1H1, DYSF, EP300, FAM120A, FLNA, GOLGB1, GPD1L, LRRC14, LRRC40, MED13, MLH1, MYH9, NAP1L4, NCOA5, NDRG1, PGD, RFFL, RSBN1, SNAP23, SPATA13, SPECC1, SYNE3, TASP1, TESMIN, TEX264, TRAPPC9, TRIM56, TSC22D2, TUBGCP2, UBR4, UTRN, WDR37, YWHAE
Column: EMS178742-supplement-Proteomics_Table_1.pdf-97-MYBBP1A

Genes (51): ACAD9, ACOT11, APOBEC3G, ARL2BP, BCR, C3orf38, CCDC88A, CEP350, CEP76, CYFIP1, DHRS1, DYSF, EGLN1, FHL1, FLNA, FN3KRP, GTPBP2, HERC1, HERC3, IDH1, KMT5C, LIMS1, MDN1, MVB12A, MYH14, NCAPD3, PAN2, PDLIM1, PRKDC, PSMD10, PTGES3, PXN, QTRT2, RAB28, RALGAPA2, RIGI, RLIG1, RNF31, RPL7A, SAE1, SEC24C, SMG9, SRRM2, STAT2, SYNE2, TGFBR2, TLN1, TXNDC5, VCL, ZHX2, ZNF836
Column: EMS178742-supplement-Proteomics_Table_1.pdf-98-MYH10

Genes (51): ABCE1, ANKRD54, ARAP3, ARRB2, ASMTL, ATRIP, CAPZB, CDK19, CMAS, CMTR1, CNTRL, CRKL, CTR9, CUL3, FLNA, FMNL1, GARRE1, GORAB, HADHA, HDAC1, HUS1, INTS3, IRF2BP1, JAK1, MAP2K1, MEFV, NAPRT, NIPBL, OFD1, OGA, OXR1, PA2G4, POLR3F, PRMT9, PSIP1, PSMD1, RBM33, RPUSD3, SEC13, SEC31A, SIPA1L3, SPATA20, SRP68, TOMM40, TRIM33, VARS1, VAV1, ZAP70, ZC3H4, ZFYVE19, ZNF69
Column: EMS178742-supplement-Proteomics_Table_1.pdf-99-EML3

Genes (54): AARS1, ADD3, ALDH4A1, AP3B1, BIRC6, BUD31, CAPN7, CD14, CNOT10, CNOT9, COPB2, COQ8B, CREBBP, DOCK8, DYNC1H1, ELOC, FBXO4, GMPS, GNB1, GOLGA1, HMGCL, HNRNPUL1, ICE1, INO80, LDAH, LPXN, MACF1, MAP2K2, NAA60, NIP7, NUP160, NUP88, OTULIN, PGM2L1, PLCG2, PLEKHA2, PLXNC1, PPA2, QKI, RANBP3, RNF213, SART1, SERPINB8, SERPINB9, SLTM, STRN, TACC1, TEP1, TLE3, TRIP12, UQCRC1, USP16, USP5, ZW10
Column: EMS178742-supplement-Proteomics_Table_1.pdf-101-AGPS

Genes (52): AGO1, AGO4, ANKIB1, ARAP3, ATP2B4, CASP6, CNTROB, CREBBP, DDX59, DGKZ, DIDO1, ECPAS, EP300, EXOSC7, FXR1, GANC, GMPR2, GNLY, HMGCL, HNRNPM, IFI30, INO80D, LPXN, LRRK2, MYBBP1A, NARS1, NFKBIA, NLRP1, P4HB, PCCA, PDP1, PIK3CD, RASGRP2, RGS14, RTRAF, RUNX3, SAFB2, SBF1, SCRIB, SIPA1, SP140, SP140L, SRSF11, TBCE, TERF2, TLNRD1, TMPO, TNS3, UBA2, USP22, ZBTB1, ZNF292
Column: EMS178742-supplement-Proteomics_Table_1.pdf-104-DNMT3A

Genes (54): ADA, AHCTF1, ARAP1, BABAM1, BLOC1S3, BLTP3B, BOD1L1, CCT6A, CCT8, CNOT12, COPB2, DIS3, DMXL1, EDC4, EFHD2, EFTUD2, EPPK1, HNRNPU, HTATSF1, KCNA3, KCTD5, LAS1L, LPXN, MAP3K4, MAPRE3, MED28, METTL13, MRGBP, NASP, NMRK1, OAS2, OAS3, PHB1, PHGDH, PLEKHF1, PPP2R1A, PSMB10, RPS6KA4, SATB1, SCML2, SIRT1, SLAIN1, SRBD1, STBD1, SYNJ1, TCAF1, TCF20, TRAPPC10, TRAPPC8, UBR5, USP5, ZC3H11A, ZHX3, ZNF280D
Column: EMS178742-supplement-Proteomics_Table_1.pdf-105-COMMD7

Genes (53): ABRAXAS2, ACSL1, ACSL4, AQR, ATP5F1A, BMS1, CASP1, CBR1, CLIC5, CLIC6, CRACR2A, DDX3Y, EIF3D, FBXO7, FPGT, HSP90AA1, HSPA8, IQSEC1, IRAG2, LCOR, LRRC45, METAP1, NEK9, NLRP1, NUP88, PDPR, PDS5B, PLEC, POP1, PPP1CA, PPP1CB, PSMA6, RALYL, RHOG, RIPOR2, RPN1, RSBN1, SART3, SENP7, SEPTIN6, SHARPIN, STAT5A, STRN, STX11, TAB3, THOC2, TRIP12, UBA7, UPF1, UQCRC1, XPO6, ZBTB1, ZMYND8
Column: EMS178742-supplement-Proteomics_Table_1.pdf-107-KIAA1429

Genes (53): ACTR3, ANK1, BAZ1B, CA5B, CLASP2, CLIP1, COPA, CPSF2, DLGAP4, EWSR1, FBXL15, FLAD1, G3BP2, GLG1, GSK3B, GTF3C1, HDAC1, HSD17B12, IFI16, KIF5B, KIF5C, MAP3K3, MDN1, NAPA, NT5C3A, OSBPL8, PADI2, PAK1, PCBP1, PIK3CB, PIK3R6, PPP1R21, PPP2R1A, PPP2R1B, RAB18, RANBP2, RASA3, RHOF, RIMOC1, RPS27L, SEPTIN6, SETX, SMCHD1, TBC1D15, TBXAS1, TES, TRIM28, TRIO, TTC5, TUBA4A, USP9X, USP9Y, VCL
Column: EMS178742-supplement-Proteomics_Table_1.pdf-108-RAPGEF1

Genes (49): ACAA1, ACIN1, APOBR, ATAD1, C3AR1, CAMK4, CAST, CD86, CEACAM4, CERT1, CTSH, DDX1, DDX17, DDX3X, DDX3Y, DOCK11, DYSF, ELP3, ENOSF1, EPPK1, GPCPD1, HPS5, IFT74, KANSL2, KEAP1, LIMS1, LIMS2, LMF2, LSM12, MAF1, MAP4K4, MGLL, MYLK, NADK, NCF2, NT5C, NUDT8, OAS1, PAFAH2, RASA4, RPL12, STAT2, TOP1, TRIM22, TXNIP, WDFY3, ZBTB1, ZC3HAV1, ZMYM3
Column: EMS178742-supplement-Proteomics_Table_1.pdf-109-RABGAP1

Genes (54): ACAP3, ADAR, ANKRD54, ATM, BCL7B, CHORDC1, CMTM7, CNKSR1, CPSF6, DUS1L, FLCN, FRYL, FTSJ3, GTF2I, H3-7, HINT1, IPO4, IRF9, LETM1, LRP1, LRRC41, MAP2K1, MORC3, NCOA3, PDCD4, PNO1, PPA1, PPA2, PPFIBP2, PPP3CB, PTK2B, RANBP2, RCC2, SEC23B, SETX, SH2D1A, SMAP2, SPTBN1, SUPT6H, TAPBP, TBC1D8, TEC, THYN1, TIGAR, TNFAIP3, TTF2, U2SURP, UBA2, UBR4, UPF1, YLPM1, ZC3H11A, ZFAND3, ZNF136
Column: EMS178742-supplement-Proteomics_Table_1.pdf-110-DHX29

Genes (53): APPL1, ARF5, ATP1A1, ATP1A3, BUB3, CDK12, CHCHD3, COMTD1, COPB1, DCP2, DHX37, EFL1, FADD, FOXK1, GEMIN5, GIMAP7, HSP90AB1, IQGAP1, IRAK3, IRF2BP1, ITPKC, KANSL1, MAP2K7, MCTP2, MED19, NAPRT, NDUFS1, NTPCR, NUP88, OSBPL1A, PDCD11, PMPCA, PPA1, PPP1CA, PPP1CB, PSMD11, QNG1, RBL2, RPS3A, SDHA, SDHC, SMARCE1, SPTAN1, SRBD1, TUBGCP2, TXNRD2, UGP2, UHRF1, USP5, WDFY4, WDR7, ZHX2, ZNF408
Column: EMS178742-supplement-Proteomics_Table_1.pdf-111-PPP1R3D

Genes (54): AK2, ARPC1B, CORO1A, DFFA, DICER1, EFR3A, ELP1, FNBP1, GOLGA7, HCCS, HECTD1, HNRNPD, HNRNPLL, HSD17B10, IL17RA, JAK3, KMT2C, KMT5B, MDH1, ME2, MED12, MED20, MSTO1, MTMR14, NUDT3, NUDT4, NUMA1, NUP62, OBI1, PACS1, PAPSS2, PARG, PI4KA, PIK3CG, POGZ, POLR3D, PREX1, PSMA4, PTPN6, PTPRC, PUS7, RB1CC1, RNGTT, SETD1A, SH3BP1, SIPA1, SLFN11, TARBP1, TMOD3, TRANK1, TSLIG3C, VPS16, WDR48, ZNF672
Column: EMS178742-supplement-Proteomics_Table_1.pdf-112-GMEB2

Genes (52): ABR, ACTR10, ALAD, AP1B1, AP2B1, ARFGEF2, BPNT1, CCDC91, CDC5L, CRNKL1, DUT, EIF2S2, EML2, FAM117A, FTO, GTF2E2, HSPA4, JMJD7, KIF2A, LRRC40, MAEA, MIF4GD, MTM1, NMRK1, NR3C1, NR3C2, NUP88, ODR4, PAPOLG, PDIA3, PPP6R3, PUM1, RPL10A, SART3, SETD1A, SMARCC2, SMG7, SON, STRN, SUCLG1, SYNE2, TFCP2, TRAF2, TRIM21, URI1, UROD, UTY, UXS1, VPS11, XPO1, ZC3HAV1, ZNF407
Column: EMS178742-supplement-Proteomics_Table_1.pdf-113-PPP2R4

Genes (52): ACAP1, ACBD3, ANKFY1, ANKLE2, AP1G1, ARFGEF1, ARFGEF2, BCAS3, CASP6, CKAP5, COPB2, CSRP1, CYFIP2, DCLRE1B, DCTN3, DIAPH2, DOCK8, DPYD, DSTN, EIF3K, FASN, FHIP1B, FLII, GART, HACL2, HCFC1, HERC6, MFSD6, MGMT, MICU1, MKRN1, MMAB, PBRM1, PCNT, PDE12, PDS5A, PLEC, POLR2A, PRDX1, RANBP2, RASA3, RASGRP2, RBBP5, RINT1, SDCBP, SF3B1, TBL1X, THEMIS2, TLR1, TRIM28, VPS18, WDFY4
Column: EMS178742-supplement-Proteomics_Table_1.pdf-114-CPSF2

Genes (53): ABCB7, ALDH2, ANKRD44, APOBEC3B, BAZ2A, BLMH, BTF3, CASK, CDA, CLEC16A, COMMD6, CRYBG3, CS, CTCF, DENND1A, DLD, DMTN, DNMBP, FBXL6, FBXO34, FHL1, FTO, GAK, GPATCH8, HLTF, HNRNPU, INPPL1, INTS1, KLRD1, MBNL2, MPI, NEK9, PABPC1, PABPC4, PCNX1, PDHB, PPA2, PRDM10, PRKDC, PRRC2A, PXN, SIGIRR, SIPA1, SRSF3, STK17B, TANGO6, THOC1, TIPRL, TMEM209, URB2, ZBTB18, ZNF592, ZNF687
Column: EMS178742-supplement-Proteomics_Table_1.pdf-115-NDRG2

Genes (54): ACADVL, ACAP1, ACP1, ADAMTS18, ALDH5A1, ANXA11, ARHGEF6, ASPSCR1, ATAD2B, BCL11A, BPHL, CARS1, EFL1, FES, GBE1, GGNBP2, HADHA, HNRNPM, LASP1, MAP1S, MCM5, MILR1, MNDA, MYO1G, NAIF1, NCF1, NDUFS1, NUMA1, NUMB, OAS2, PIAS4, POC5, PRKCD, PSMA6, RALGAPA1, RANBP2, RECQL, REXO1, RGPD3, RGPD6, RPAP1, RPP14, SKIC2, SUPT3H, SURF2, TANK, THEMIS2, TNPO3, TRNT1, TTC1, TUBB6, UBXN7, ZMYND11, ZW10
Column: EMS178742-supplement-Proteomics_Table_1.pdf-117-UBE2L6

Genes (54): ADK, AGK, ARHGAP27, COPA, COPB1, CREBBP, DDX3X, DDX3Y, DDX46, DFFA, DNPEP, DTYMK, DYNC1H1, EIF2D, EP300, ETFDH, FBXO22, GAPVD1, GTPBP6, HARS1, HK1, IDNK, IL32, LPCAT2, MAP3K4, MAT2B, NIPBL, NSUN5, NUP205, PAFAH1B1, PAICS, PDCD6IP, PI4KA, PPA2, PRSS1, PSMB2, PTK2B, RBM34, SAAL1, SAP30BP, SEC13, SECISBP2, SECISBP2L, SGTA, SPTAN1, SRP72, THAP12, TNPO3, TUFM, UBR1, UNK, VCP, WDR81, ZZEF1
Column: EMS178742-supplement-Proteomics_Table_1.pdf-118-EPHX4

Genes (53): ADCY7, AGK, AKAP9, BPTF, CCT3, CDC16, COPS5, CWF19L1, DOCK10, EEA1, EP300, ETF1, GDI1, GNB2, GNB4, GOLPH3, HNRNPU, HSD17B10, IFIT5, INTS7, KMT2C, LRSAM1, MACF1, MORC2, NAA35, NDUFS1, NDUFV1, NUP133, PEX1, PPP6R1, PSMA3, PURA, RICTOR, RNF113A, RNF14, RNF31, RPS4Y2, SAP18, SCYL1, SETX, SHMT1, SLX4, TASL, TBC1D31, THYN1, TM9SF3, TMEM201, TRAF6, TRMU, UBA1, UNK, UPP1, VPS51
Column: EMS178742-supplement-Proteomics_Table_1.pdf-119-NCKAP1L

Genes (54): ABHD5, ACTN1, ACTN4, ADPRH, AIMP1, ARID1B, ATP6V1G1, CCT5, CDC42, CORO1C, CPT1A, CSK, CTU1, DTYMK, G6PD, HNRNPU, HPS1, HSD17B10, KDM2A, KIAA0513, LONP1, MCCC1, MCTP2, MRPS11, MTHFD1, MVP, MYH9, MYL12B, NBAS, NFATC1, NHLRC2, P4HB, PCBP1, PDS5A, PDS5B, PFKP, PHRF1, PI4KA, PREX1, RAC1, RAC2, RHOG, SAMHD1, SKAP1, TBC1D2, THOC2, TRAPPC6B, TWF2, U2AF1, U2SURP, USP9X, USP9Y, VPS13C, ZNF512B
Column: EMS178742-supplement-Proteomics_Table_1.pdf-120-THAP12

Genes (52): ACTN1, AGO1, AGO2, AGO3, AGO4, ANKIB1, ARHGAP45, ATF7IP, ATP2A3, BICRA, CBX4, COMT, DBN1, DHX30, EHBP1L1, ELMO1, ELMO2, EPM2AIP1, EWSR1, FHL1, FNDC3A, GAK, HNRNPH1, HNRNPR, HSP90AB1, HSPA2, IL17RA, KPNA6, MACF1, MED12, MIOS, MMS19, MROH1, MTG1, MYH9, MYO1F, NPAT, NUDT6, OSBPL9, PLA2G4A, POLR2B, RCBTB1, RNF213, SKIC2, SMNDC1, SMURF2, SYNE2, TC2N, TRIM56, TUBB1, TUFM, VPS51
Column: EMS178742-supplement-Proteomics_Table_1.pdf-121-CLTC

Genes (54): AHNAK, BIRC3, BRAT1, CASP8, CCND3, CHD3, CREB1, CTSC, DNAJC7, EHBP1L1, EPHX2, ERI3, EXOC5, GLCCI1, HACE1, HMGCS1, IRF5, MIOS, MIS12, MSL1, NADSYN1, NEK1, NOL9, OAS2, PARK7, PBRM1, PGD, PPA1, PRF1, PUM1, RABEP1, RFC1, RNPC3, RPL5, RPP30, RSAD1, RUBCN, SDCCAG8, SLC38A10, SMARCA2, SMS, SMUG1, TADA3, TAPBP, TECPR1, TNK2, TRIM14, UBA3, XPO4, ZAP70, ZFP64, ZNF318, ZNF564, ZNF709
Column: EMS178742-supplement-Proteomics_Table_1.pdf-122-AKR7A2

Genes (54): ADAR, BMS1, CAP1, CEP131, CIAO2A, COPA, DCTN1, DDX23, EIF3B, EIF4A2, EIF4G3, ESYT1, EXOSC8, FGD3, FLII, GNAI2, GTF3C1, HADHA, HARS2, HPF1, HSD17B11, HSP90AB1, LIMA1, LIMK1, LRP1, MAP2K3, MAP2K6, MICAL1, MTMR12, MX1, NANS, NDUFA7, NTAN1, OAS2, POLR1A, PPCDC, PRKCD, PYROXD1, RIPOR2, RNH1, RPS8, SEC24A, SEC24B, SPATS2, SSRP1, STAT3, TBC1D1, THNSL1, UBE2O, VPS13C, VPS35L, XPNPEP1, ZCCHC8, ZW10
Column: EMS178742-supplement-Proteomics_Table_1.pdf-125-RAF1

Genes (52): ACSL5, AGPS, AKAP13, ALG2, ANKMY2, ANO6, APOBR, ARID2, CASP1, CKAP5, CORO1A, CORO1C, CTBP2, CYBC1, DBNL, DOCK11, DSTN, DTNB, DTX4, FLNA, GNPAT, HADHA, KCMF1, KPNA6, LPCAT2, MACO1, MAD1L1, MAVS, ME2, MTREX, MYH9, NSF, PAPSS1, PATZ1, PML, POLR1A, PRPF19, RAB30, RAB37, RBCK1, RNF213, ROCK2, SAE1, SBF1, SEC24C, UBE2B, UTP20, UTRN, WDFY1, WDR1, XPR1, YARS1
Column: EMS178742-supplement-Proteomics_Table_1.pdf-126-ESYT2

Genes (54): ANKRD39, APEX1, ATP5F1C, CAPN2, CD2AP, CEP162, CPSF3, CSNK2A2, ELP2, FANCD2, IKZF1, KLHL6, MAP2K4, MBD1, MGST1, MTA2, MTARC2, MTHFD1, NAA15, NARS1, NLRC5, NPEPL1, NUDCD1, OLA1, OSBPL5, PANK4, PARP9, PDCD4, PDIA3, PHGDH, PI4KB, PLEC, POLE4, PPP6R1, PPTC7, PRKCZ, RAD1, RAE1, RBM42, RENBP, RIN3, RNASEH2C, SCRIB, SLC26A6, SORBS3, SRRM2, SSBP3, STK26, SUPT6H, TBC1D5, TBCD, TOR1AIP1, TRAF3IP3, ZFYVE19
Column: EMS178742-supplement-Proteomics_Table_1.pdf-128-DKC1

Genes (52): AARS2, ABTB3, ADSL, AHCTF1, ANAPC7, ARHGAP25, BAZ1B, CARM1, CMPK2, DBNL, DCAF7, DGKG, DOCK11, DYNC1H1, EEIG1, EIF5A2, ELF2, EXOSC9, FCSK, GATAD2A, GMEB1, GMIP, GNL2, GOLGA4, INPP5B, INPP5D, IRF2BP1, KHSRP, LARS1, MCM5, MYCBP2, OAS2, OXCT1, PARVG, PLOD1, POLG2, RPS12, RUVBL2, SND1, SUPT4H1, SYNE2, TBC1D13, THEM6, TRAPPC11, TRAPPC9, TRIM33, TXLNA, WDR89, ZFYVE16, ZNF672, ZSWIM8, ZZEF1
Column: EMS178742-supplement-Proteomics_Table_1.pdf-130-U2AF2

Genes (53): AP1B1, ARHGEF6, ARMC8, BZW1, CDC123, CLIC3, COG4, COG5, COPA, CPNE3, CSTF3, DDX52, DOCK11, EML2, GLYR1, GNB2, GNB4, GTF3C2, HACE1, HDLBP, HOMEZ, IQGAP1, L3HYPDH, LAP3, LUC7L3, MAP2K4, MAST3, MTHFD1, MVD, NIPBL, NMNAT1, NTN1, PKM, PRKD2, PTK2B, SEPTIN7, SLFN5, SMCHD1, SPC25, SRBD1, STAG1, STAG2, TCAF2, TNPO1, TRABD, TRAPPC10, TTF1, UPF1, UPF3B, XRN2, ZC3H13, ZFTRAF1, ZFYVE21
Column: EMS178742-supplement-Proteomics_Table_1.pdf-131-ITPRIP

Genes (53): AARS1, ADH5, AKT1S1, ALG2, ALKBH1, ASPHD2, BRK1, CCAR2, CEP70, CKAP5, CLIC1, CLTC, COQ10B, CORO1B, CROCC, CTU1, DDX60, DOK3, DYNC1H1, EIF3A, EIF5, FBL, HECTD1, HYCC2, IKBKG, INPP4B, KIF2A, LRCH4, METAP1, NUP88, PARP1, PHF1, PHF14, PITRM1, PLAA, PPIL2, PSMD2, RANBP2, RASA3, RGPD3, RGPD6, RIPOR2, RUVBL2, SF1, TAF1, TBP, TPP2, TRIM33, TUBG2, UTRN, WDR26, YWHAE, YWHAG
Column: EMS178742-supplement-Proteomics_Table_1.pdf-132-C8orf82

Genes (54): ABCB7, AHCYL1, APOBEC3C, ARMC10, ATM, BCR, BRD7, CALCOCO1, CCDC85B, CHTF18, CIC, CLIC4, COPE, CRBN, DEF6, ELMO1, GAPVD1, HERC5, HK3, HNRNPU, HPCAL1, ILK, INTS2, KIAA0513, KIN, LIMS1, LIMS2, MPP7, NHSL2, NIPBL, NISCH, PISD, PKN1, PLP2, PRKDC, PRMT1, RNF213, RNH1, ROCK2, SACM1L, SAE1, STARD7, SUN2, TBL1XR1, TNPO3, TRANK1, TRIM14, TUBA1A, TUBA3D, UBR3, ZBTB21, ZC3HAV1, ZFP41, ZYX
Column: EMS178742-supplement-Proteomics_Table_1.pdf-133-CARD9

Genes (52): ADAM15, ADAMTS2, ANKHD1, ARID4B, ATM, CNTRL, DHX36, DTX3L, EPG5, EZH1, EZH2, GBF1, HPS6, ICAM3, IFIT3, IREB2, IRGQ, ITK, KYNU, MARK3, MRTFA, MSH2, NABP2, NCOA5, NUDCD1, PALLD, PARK7, PDIA4, POM121, PPP2R5C, PPP6R3, PRMT5, PRRC2C, PSMB8, PSMC1, PSMD13, PXN, RBBP6, RUVBL1, SCAF8, SDHAF3, SIPA1, TASL, TES, TFAM, TRMT2A, TSN, USP10, WASL, WDR81, ZFYVE26, ZNHIT6
Column: EMS178742-supplement-Proteomics_Table_1.pdf-134-TIMELESS

Genes (54): AFG2A, ARHGEF7, ARID1A, ATXN7, BPNT1, CAMKMT, CEP350, COASY, EEF2, EXOC1, GAPDH, GART, GNL3, HPRT1, IDH2, IQSEC1, KDM5A, KDM5D, LAP3, LSM14A, MED1, NAGA, NIN, NUP214, OPA3, PAK4, PDE4DIP, PGD, PNP, PNPLA6, PPME1, PPP2R1B, PRKCSH, PRKDC, PROSER1, PTPN11, RPS11, SAFB, SAT2, SNRNP200, SNX1, SPECC1, SPTBN1, SUCLG1, SUPT16H, SYNE2, TBC1D2, TEP1, TES, TNFAIP3, UHRF2, WDR46, XAB2, XPC
Column: EMS178742-supplement-Proteomics_Table_1.pdf-136-PGLS

Genes (54): ACAT1, ACTB, ANAPC7, ANKS1A, ARPC5, ATP2C1, CFP, CMPK2, COQ10B, CRIPT, DMXL2, DSTN, EIF4A1, EML4, FKBP15, GMIP, GSK3A, GSK3B, HSP90AA1, INPP4B, KAT6B, KAT7, KAT8, LAS1L, LCOR, LRCH1, MED1, MYL6, MYO9A, OCIAD2, PHF14, PML, PPP4R1, PTK2B, RAB2B, RAP1GAP2, RENBP, RHOA, RHOC, RING1, ROCK1, SCFD2, SNRNP200, SORBS3, SYNE2, TAF10, TAPT1, TECPR2, TLE4, TYK2, UBE2O, UBE4B, VPS35L, ZMYM4
Column: EMS178742-supplement-Proteomics_Table_1.pdf-138-DOCK8

Genes (54): AARSD1, AKR7A2, ATM, BACH1, CAMK2A, CAMK2D, CD7, DCAF7, DIDO1, DNMT1, DNTTIP2, DOP1B, FAS, GAB3, GNB1L, HACL1, INTS10, ITPA, ITPR3, KDM6A, LCP1, MAPK12, MAPK9, MED17, MIDEAS, NFKBIB, NR2C2, NSD1, ORC3, PES1, PNN, POLD1, PPIG, PPIP5K2, PRKAR1A, RAB10, RANBP2, SEC23B, SLC25A20, SPTB, SPTBN1, SQOR, SYTL1, THUMPD1, TIGAR, TMEM39B, TMPO, TNIP2, TRAPPC10, TRMT112, UTY, WDR1, ZBTB33, ZC3HC1
Column: EMS178742-supplement-Proteomics_Table_1.pdf-140-MYNN

Genes (53): ABI3, ACSF2, AHCY, AKAP13, ALKBH4, AQR, ARHGAP9, ATIC, BIRC6, BLVRA, CA8, CBX8, CD2BP2, CLNS1A, COXFA4, CPOX, CTNNA1, DDX24, DPYD, EDC3, EEFSEC, EXOSC9, FRY, GPATCH8, KMT2B, LARP1, LRCH3, LTN1, MACF1, MBD1, NPEPPS, NUP35, OSBPL8, PITPNB, PTPRO, PUS7L, R3HCC1L, ROGDI, SKA3, SKIC3, SLFN5, SNRNP200, SP140, SPAG7, SQSTM1, TBL2, TERF2IP, TRAF2, TRAF3IP3, TRRAP, VPS39, WDR91, XRN1
Column: EMS178742-supplement-Proteomics_Table_1.pdf-141-BOP1

Genes (54): ABCE1, ACO2, AP2A2, ATP2A3, ATPAF1, BAG6, CAPN2, CNOT1, DOCK8, DUSP3, EFNB1, EXOSC7, FBXL12, FLNA, GPRIN3, GUK1, HDAC3, IFI16, INTS1, ITPRID2, KMT2A, MED30, MIIP, MRPS18B, NAA16, NUBP2, PAF1, PARP10, PARP14, PDK1, PGM1, PIKFYVE, POGZ, PPP1CB, PRKCA, PSMA7, RAB11FIP1, RAB31, RASAL3, RBM22, RHOG, RIPOR2, RNF213, ROCK1, RPAP3, SEC62, SPTAN1, TP53BP1, TPMT, TSLIG3B, UBR4, USP7, WDFY1, WDR26
Column: EMS178742-supplement-Proteomics_Table_1.pdf-143-CLTC

Genes (54): ADD1, ALDH9A1, APLF, ARID2, ATAD1, BAZ2A, CAD, CCNH, DDX21, DIS3L, DMXL1, DNAJA1, EIF2B3, ELF2, FCHO1, FLYWCH2, FRY, GMDS, GNL3L, HELZ2, METTL25, MPHOSPH8, MYCBP2, PADI2, PAXBP1, PDLIM5, PML, PPP1R3D, PPP2R5D, RAB7A, RIOX2, RSF1, RTN1, SACS, SKP1, SLC17A4, SLFN11, SLFN13, SPTLC1, SRPRB, SSRP1, SYTL3, TASOR, TNS3, TRABD, TRANK1, TRMO, TRRAP, UBR5, USP9X, USP9Y, VBP1, WDR45, ZC3H12A
Column: EMS178742-supplement-Proteomics_Table_1.pdf-145-VPS18

Genes (54): ACAP2, ACAT1, ACSL3, AHCYL1, AIMP2, ALS2, APBB1IP, ARAF, ARFGAP1, ARHGAP45, ARIH2, ATP2B4, BRIX1, CCDC88A, CLTC, COQ5, DNAJC2, EXOC4, GNB1, GRK3, GUSB, HAUS7, HCFC1, HERC1, HGS, HSD17B11, KIF1C, LINGO3, LRP1B, MEFV, NBEAL2, NCBP1, NDUFA10, NOP14, NUP133, OGFR, PADI4, PARP1, POLDIP3, POLR2A, PPP4R1, PRDX4, RAB3GAP1, RNF213, RNH1, STRAP, TES, TMEM214, TRIM4, TXNRD1, USP24, VARS1, ZBTB3, ZFC3H1
Column: EMS178742-supplement-Proteomics_Table_1.pdf-148-ADRM1

Genes (51): AHCYL1, AHNAK, ALOX5, ANK1, APPL2, BAG1, BLOC1S3, BRF2, BUB1, C18orf32, C1orf116, CBX4, COLGALT1, DDX10, DDX17, DDX5, DHX40, DSN1, FAAH, FBXO30, GAB2, HNRNPD, HPS3, HTT, KMT2D, LAS1L, LRRK2, LYST, MMS19, MRPS12, NUDT16L1, NUS1, OTUD4, PRKDC, PRPSAP2, PSMD2, RAD54L2, RBM15B, SRSF1, TBC1D1, TENT2, TLN1, TNFAIP3, TRIM14, UBA6, UBE2L3, UBLCP1, WNK1, ZFP36, ZMYM3, ZNF451
Column: EMS178742-supplement-Proteomics_Table_1.pdf-150-TES

Genes (54): ACTR3, AGO2, C9orf78, CCZ1B, CLIC2, COG1, CPNE8, CPSF2, DDB1, DDX56, DIAPH1, DOCK9, EDC4, EFL1, EP400, EPPK1, EWSR1, EXOC3, FRY, GAB3, GBF1, GTF2H3, HCFC1, HNRNPU, KLHL36, KTN1, MAP3K20, METTL18, NIPBL, NUP153, PGLS, PIK3AP1, PIK3CD, PRKD2, RASGRP4, RECQL5, RIF1, RPA3, SDHA, SLFN5, SMARCC2, SMCHD1, SRP54, SSNA1, STEEP1, STRN, TARDBP, TMPO, TYW1B, UBR1, UBTF, WAPL, WDR76, ZNF740
Column: EMS178742-supplement-Proteomics_Table_1.pdf-152-ELP5

Genes (52): ACP2, ACRBP, ADK, BICRAL, BLM, BLOC1S2, C2CD4B, CCDC88C, CELF1, CHAF1A, CPSF2, CXXC1, CYFIP1, CYFIP2, DDX23, EML2, EPRS1, EPS15, EXOC2, HCFC2, HNRNPUL1, HSPA4, LARP4B, LUZP1, LYST, MACF1, MAP1S, MKLN1, MYO1D, NUMA1, PARP4, PDK3, PDS5B, PIK3CB, PPME1, PPP2R1A, PPP2R1B, RNPEP, RSL1D1, SEC13, SLC25A22, SMAD2, SMARCC2, SMC1A, TNS3, TPMT, TRIP4, UBA6, VPS13C, VPS8, ZC3HAV1, ZFPL1
Column: EMS178742-supplement-Proteomics_Table_1.pdf-153-RARS

Genes (53): ABL1, AKAP12, ALMS1, ARFGAP1, ARID2, BANP, BAX, BHLHE40, CACTIN, CAPN1, CAPN2, CD7, CDK12, CDK13, CMAS, CRYL1, DCXR, DNAAF10, DPYSL2, EDC3, FBXL3, FCMR, GLRX5, GOLGA8O, GTF2H2, GTF3C1, HERC3, HOPX, KMT2D, LIN7C, MPND, MRPS14, MYBBP1A, NEK9, PARP10, PARP4, PELP1, PLEK, PSMF1, PTGES3, RARS2, RELA, SHKBP1, SUN1, SZT2, TBC1D9B, TJP2, TRABD, TTC4, TUBB1, USP4, ZBTB21, ZZEF1
Column: EMS178742-supplement-Proteomics_Table_1.pdf-156-TLN1

Genes (53): ADK, AHCTF1, ALDH9A1, AMPD2, ANXA2, ANXA6, ATOH7, BABAM1, BAZ1B, BMAL1, CHD6, DAGLB, EDC4, EFHD2, EPRS1, EPS15, FOXJ2, FRYL, FUBP3, GLUD1, HCK, HIBCH, IQSEC1, MDN1, MON1B, MX1, MYD88, NCF2, NCK1, NEMP1, NMRAL1, NUP155, NVL, PDCD11, PRKDC, PTPRE, RABEPK, RAP2A, RNPC3, SGK3, SGPP1, SIPA1L3, SMCHD1, SP140L, SRI, SRRT, TASOR, THNSL1, THOC1, TOMM40, USP48, YLPM1, ZNF598
Column: EMS178742-supplement-Proteomics_Table_1.pdf-157-NAT1

Genes (52): AMT, ANKRD12, AP1B1, ARHGEF2, BAG5, BRAF, CAPZB, CDC73, CDK12, CDK5, CTIF, DCTN1, DOCK11, EEF1B2, FDFT1, GATM, GNB1, GNB2, HELZ, IQCB1, KDM5A, KRIT1, LIMA1, MAP2K3, MROH1, NAXE, NUBP2, OXR1, PHF5A, PLEC, PSMB8, PTPRE, R3HDM1, RELA, RNF213, RPS6, SCRN1, SEPTIN1, SYNE1, TACC3, TPMT, TRANK1, TYK2, UBAP1, UBE3C, USP10, UTP20, WDR7, XPA, XYLB, ZC3H14, ZYX
Column: EMS178742-supplement-Proteomics_Table_1.pdf-159-HPRT1

Genes (53): ACOT9, AFG2B, APAF1, ASCC3, ATXN10, BACH2, CARD9, CASS4, CFL1, CLCC1, CLK3, DDX42, DENND1C, DGKA, FES, GCLC, GPX1, GTPBP2, HNRNPU, INF2, IRF3, MCCC2, MDN1, MYO9B, NLRP1, NUP93, OAS3, PAFAH1B2, PEX1, PIK3CA, PLEK, PPAT, PPP1R21, PRG2, PRMT2IP, RAB31, RIOK1, RPS6KB2, SEC24C, SEC24D, SLAIN2, SNIP1, SYNE1, TACC1, TBCK, TNPO3, TRIM33, TRMT1, USP15, USP8, VCL, ZNFX1, ZYX
Column: EMS178742-supplement-Proteomics_Table_1.pdf-161-ADH5

Genes (53): ABHD10, ACSS1, ADAMTS3, AGO1, AGO2, AGO3, AGO4, AKAP12, ANKLE2, ANXA5, ATAD2B, CDK19, CHD2, CTDP1, DDX31, ERCC4, FBXO22, GLUD1, HAT1, HCFC1, HDAC9, HELZ2, HPS6, INTS1, LEF1, MBD3L2, MED29, MRPS6, MSL3, NDUFS1, NELFA, NUP50, OSGEP, PDS5B, PFAS, PIK3CD, PML, PRKCB, PRKRA, PSME3IP1, RIN1, RMC1, RNF213, RPS6KA1, SLC19A1, SMARCA2, SMARCA4, SNTB2, SP140, TTLL12, UIMC1, UNC13D, ZNF331
Column: EMS178742-supplement-Proteomics_Table_1.pdf-162-ASPHD2

Genes (53): AAMP, ABCF3, ACSF3, AGFG2, AKAP9, ATG2A, ATM, BMF, CBX8, CDC27, CDKN2AIP, CRYZ, DNAJC21, ERCC4, GFM1, HERC1, HMOX2, LAMP1, MACF1, MLYCD, MMUT, MTHFSD, NAA15, NDUFV2, NIPBL, NUP188, PCNT, PDLIM2, PHIP, PNPLA6, PSMB10, PYCARD, RABEP2, RIGI, RPA1, SF1, SMC2, SP140, SP140L, SRRM1, STAT1, TBXAS1, TCP1, TKT, TOMM40, TP53BP1, TRAPPC10, TRIM56, UBE2R2, UQCRC1, VPS13C, ZBTB11, ZC3H13
Column: EMS178742-supplement-Proteomics_Table_1.pdf-163-RPP38

Genes (53): APIP, C3orf38, CCNL2, COPG1, DFFA, DNMT1, EEF2, GAPDH, GCLC, GGACT, GTF3C1, HTATIP2, ITSN2, L3MBTL2, LCP1, LRRC59, LRRK2, MACF1, NANS, NAPRT, NBN, NLRC5, NLRP1, NT5C2, PDIA3, PGM2L1, PIK3R1, PPP1R37, PPP2R2D, PPTC7, PSMB1, PSMD1, PYCR3, QRICH1, RNF213, SEPTIN1, SERPINB2, SNX30, SOS1, SOS2, SPEN, SSH2, TAF1, TBC1D1, TBC1D2B, TFPT, THADA, THOC2, TRIM65, YDJC, ZC3H11A, ZNF800, ZZEF1
Column: EMS178742-supplement-Proteomics_Table_1.pdf-164-SYNE2

Genes (53): ACADSB, ADAR, APAF1, ARID1A, BAG5, CAMSAP1, CUL1, CWC22, DARS1, DENND5A, DGKZ, DYNC1H1, ECI2, EIF2S2, EPRS1, ETFA, EVI5, FAM91A1, FGD3, FKBP4, G6PD, GAMT, GCN1, GORASP2, IKBKG, ITPRID2, KDM5A, KIFAP3, LRCH4, LYAR, ME2, MED17, NUMB, OSBPL10, PFAS, PNKP, POLA2, PPM1B, PPP1CA, PPP1CB, PPP2R2D, PRDX1, PRKD2, PTRH2, RANBP2, RNF213, SMARCAL1, THOP1, TRIP6, TUBA1A, WAPL, WASHC5, WDFY4
Column: EMS178742-supplement-Proteomics_Table_1.pdf-166-LYST

Genes (54): ACTN1, ACTN4, ANO6, ARID4B, BOP1, CABIN1, CDC16, CDC42BPB, CIAO3, CYRIA, DBN1, DNMT3A, EP400, GBP4, GIT1, GOLGA3, GRK2, GRK3, GSDME, HDAC7, HECTD1, ITPR2, LHPP, LRRK2, MGMT, MPND, MYH10, NAA16, NFATC1, NUP205, PARP14, PASK, PDE3A, PES1, PREX1, PRKCI, RIF1, RNASEL, RNF213, SLC25A40, SLFN14, SMAD2, SP1, STAT2, STRN4, TARDBP, TLN1, TSLIG3C, TUBB1, TUBB6, WDR44, WDR82, ZMYM1, ZNF185
Column: EMS178742-supplement-Proteomics_Table_1.pdf-167-SEC31A

Genes (54): ADAP2, ADAR, BACH2, CARS2, CDKN2AIP, CHEK2, CORO1A, DDX24, DEPDC5, DYNC1H1, EARS2, ERAP1, FCHSD1, GIMAP2, GNL1, GOLGA3, HCFC1, ILKAP, LCP1, MAP7D3, MCM3AP, MCM5, MED13, METTL13, MFHAS1, NCBP1, NEK9, NMRK1, NUDT4, NUP205, PCF11, PDCD11, PFKM, PGP, PHF3, PITPNM1, PKM, PLRG1, PLS3, PRKDC, RABL6, RIC1, RIN2, RRBP1, SEC23IP, SH3TC1, SIPA1, SMYD5, SRP54, STIP1, TCEA1, TRANK1, USP4, WDR82
Column: EMS178742-supplement-Proteomics_Table_1.pdf-169-KIAA0430

Genes (53): ACTR3, AKAP13, AKAP9, BIRC6, CAND1, CDC40, CNP, CNTRL, COPA, CSTF2T, DBR1, DCUN1D1, DCXR, DDX3X, DICER1, DNAJC11, DTWD1, GABPA, GNAI2, GNAI3, GOLGA4, IL16, IPO4, MAST3, MBD4, NBEAL1, NSD3, NSDHL, NUP214, OSBPL11, PCBP2, PGD, PIK3C2A, PLCB2, POLR2B, PRPF6, RELA, RESF1, RNF213, RNGTT, SAFB, SAFB2, SAMD9, SEC24C, SPTBN1, SZT2, TRMT1L, UBR2, UGP2, VPS13B, WDFY4, XPO7, ZC3HAV1
Column: EMS178742-supplement-Proteomics_Table_1.pdf-170-PCBP1

Genes (52): AP3B1, AP5M1, BABAM2, BCCIP, BLOC1S4, BPTF, CHUK, CTBP1, DDB1, DDX21, DMAP1, DTX3L, DYNLL2, EPRS1, ESD, FLNA, FRG1, FRMD8, GPD2, HECTD3, ICAM3, IP6K1, L2HGDH, LSS, MRPS25, MTMR10, NAPG, NFKB1, NLN, OAS3, PAICS, PDS5A, PFKFB3, PFKFB4, PIK3R6, PSMC5, PTK2B, PTPN7, PYGB, RING1, RNF2, RNH1, SMC1A, STRN4, TAOK3, TATDN1, TCEAL1, TDRD7, UBASH3A, VCP, VDAC3, VPS39
Column: EMS178742-supplement-Proteomics_Table_1.pdf-171-NEK7

Genes (52): AFG2A, ATM, AVEN, BRPF1, CAPN2, CARMIL2, COG1, COQ8B, CTSC, DDHD2, DENND4C, DGKE, EPRS1, ESS2, FNBP4, GTF3C1, HECTD1, HUWE1, INPP5D, IRAK1, KANSL1, LDHB, MALT1, MAPK10, MAT2B, MDH2, MYO5A, NARF, NCOA2, NCOR1, NOTCH2, NUP153, NUP155, PCYT2, PLCB2, PML, RAD17, RBL2, RLF, RXRB, SERPINB10, SH3RF1, SIGIRR, SMCR8, SOS2, TCAF1, TMCC3, TRIM14, UBASH3A, UPF2, USP16, ZNF445
Column: EMS178742-supplement-Proteomics_Table_1.pdf-173-S100A10

Genes (54): APC, ARMC5, ATM, BCL11B, BRMS1L, CTC1, DCAF1, DOCK11, DOCK8, EIF2AK4, EPS15, FASTK, FDXR, GET4, GHDC, GRAP2, GSR, HECTD4, HENMT1, HK3, HSPA8, ITGB1BP1, ITGB2, KMT2D, LTV1, MAPKAPK3, MCM3AP, MIB1, MIOS, NELFCD, NLRC5, NUP88, OAS3, PHGDH, PNPLA6, PPP2R3C, PREX1, RASA2, RFC1, RNF213, RPS6KA1, SEC13, SLAMF7, SLFN5, SYNCRIP, SYNE2, TACC1, TMCO6, TOPBP1, TRAPPC8, TSEN15, USP14, ZFYVE19, ZNF598
Column: EMS178742-supplement-Proteomics_Table_1.pdf-178-ZNF174

Genes (50): ARID1A, CHD1, CHFR, CTDP1, FAM117B, GAK, GDAP2, HECTD1, INPPL1, ISG15, KLHDC4, KMT2A, LTA4H, LTN1, MDN1, MON1B, MRPL4, MYCBP2, NIN, NIPBL, NUBP1, NUMB, OTUD6B, PC, PDCD2, PIBF1, PIN1, PSMD9, PTPN9, RAB44, RAD21, RAP1GDS1, RNF213, RNF31, RSBN1L, SAP30, SEPTIN9, SLC25A16, SP110, STK39, TALDO1, TCERG1, TMT1A, TOP2B, TP53BP1, TRIM28, UBE2F, UPF2, ZMYM2, ZNF598
Column: EMS178742-supplement-Proteomics_Table_1.pdf-179-SETX

Paper: PMC7614775 (part 5 of 6)
